Paper: PMC4416224
Source: Rummagene, which extracts columns of genes from supplementary tables. Genes are given as human symbols even where the study used another organism, and not in the table's order.

Column: v1.xml-Table_5-Gene
Genes (18): ADAMTS7, ARID3B, ATP9B, CHRNB4, CMYA5, CPNE2, DMAP1, EED, INPP5B, MMP7, MRAS, MTF1, MYCT1, OXER1, PAPOLB, SEL1L2, TENT2, TPRG1
